Gene lists read by software from the paper's tables and supplementary files (Rummagene). Names were converted to human gene symbols, whatever the organism studied; row order is not kept.

Genes (8): COL4A5, FGA, NADK, COL4A3, COL4A4, COL1A1, MMP2, GLUD1
Column: cancers-14-01995.nxml--SoC

Paper: PMC9027643
